Paper: PMC11437708
Source: Rummagene, which extracts columns of genes from supplementary tables. Genes are given as human symbols even where the study used another organism, and not in the table's order.

Column: 12943_2024_Article_2132.nxml-Table_1-Genes
Genes (10): ALKBH5, FTO, IGF2BP2, IGF2BP3, METTL14, METTL16, METTL3, NKAP, WTAP, YTHDC2

Column: 12943_2024_Article_2132.nxml-Table_1-Targets
Genes (6): FOXM1, FTH1, GPX4, SENP3, SLC3A2, SLC7A11

Column: 12943_2024_Article_2132.nxml-Table_2-Targets
Genes (5): APOC1, CD36, GPX4, SLC7A11, STAT3

Column: 12943_2024_Article_2132.nxml-Table_3-Target
Genes (7): ALKBH5, FTO, IGF2BP1, IGF2BP2, METTL3, YTHDF1, YTHDF2
